Source: Rummagene, which extracts columns of genes from supplementary tables. Genes are given as human symbols even where the study used another organism, and not in the table's order.

Genes (11): ATP5PF, F10, F11, F12, F2, F3, F5, F7, F8, F9, MAMLD1
Column: ao3c04110.nxml--batch_code
Caption: 9 formulations for each polymer. The composition of all experimental runs is presented in **Table 3**  Composition of 18 Experimental Batches with Different Polymers and Prepared by Different MethodsF1F2F3F4F5F6F7F8F9F10F11F12F13F14F15F16F17F18

Paper: PMC10701717
